Paper: PMC6339343
Source: Rummagene, which extracts columns of genes from supplementary tables. Genes are given as human symbols even where the study used another organism, and not in the table's order.

Column: 12864_2019_5451_MOESM7_ESM.xls-CNV_gene_with_gene_name_2-Unnamed_1
Caption: In total, 13**7**  The protein-coding genes within or partially inside of the identified 3154 CNVRs. (XLS 226 kb)
Genes (815): ABCA9, ABHD14A, ABHD14B, ABTB1, ACAD8, ACAP1, ACAP3, ACTB, ACTN2, ACY1, ADAM23, ADAMTS12, ADAMTSL1, ADAMTSL4, ADARB1, ADARB2, ADGRB3, ADGRE1, ADM5, AGMAT, AGPAT5, AGRN, AHDC1, AHNAK, AKAP6, AKAP9, AKT1S1, ALDH3A2, ALX4, AMDHD2, AMHR2, ANAPC16, ANAPC2, ANKDD1B, ANKRD13D, ANKRD65, ANO6, AP1G1, AP2A1, APTX, ARFRP1, ARHGAP45, ARHGEF17, ARHGEF28, ARID2, ARMC10, ARRB2, ARRDC1, ARSD, ARSH, ARSL, ASB6, ASCC1, ASPHD1, ASXL1, ATF5, ATF7, ATG14, ATN1, ATOSB, ATP5F1D, ATP8B4, ATRNL1, AUH, AURKAIP1, AUTS2, AVPR1A, B3GALT4, B3GALT6, B3GAT3, BBOF1, BCKDK, BCL11B, BCL2L12, BCL7C, BEST3, BLOC1S1, BMPER, BSCL2, C1QTNF12, C1QTNF2, C6, C7, CACNA2D2, CALB2, CALML6, CAMK4, CARD11, CARD6, CARNS1, CASKIN1, CASP9, CCBE1, CCDC141, CCDC60, CCDC7, CCNJL, CCNL2, CD2BP2, CD63, CD68, CDC14A, CDH12, CDH13, CDH5, CDIPT, CDK2, CELA2A, CEND1, CEP128, CERT1, CHCHD3, CHMP7, CHRNA2, CHRNB1, CHST4, CHSY3, CIC, CIITA, CIMIP2A, CIRBP, CKS1B, CLCF1, CLEC16A, CMIP, CMTR2, CNBD1, CNBP, CNTLN, COL19A1, COP1, COPS2, COQ6, CPAMD8, CPLX3, CPT1C, CPTP, CPVL, CRIP1, CRIP2, CRPPA, CSK, CSKMT, CSMD2, CSMD3, CST3, CTCFL, CTDNEP1, CTRC, DAXX, DBP, DCAF5, DCC, DCTPP1, DDC, DDI2, DDIT4, DEDD2, DEXI, DGKA, DIP2A, DLC1, DLGAP4, DMBT1, DMXL2, DNAJB12, DNAJC14, DNAJC16, DNAJC24, DNER, DOK5, DRD3, DSC3, DSCAML1, DVL1, DVL2, DYDC1, DYDC2, DYNC1LI1, DYNC2H1, DYNC2I1, ECM1, EEF1D, EEF1G, EFCC1, EFHD2, EHBP1L1, EIF4A1, EIF5A, EIF5B, EMB, EME2, EMG1, EML3, EML6, ENDOG, ENO2, ENOX2, ENTPD2, ENTPD5, EPDR1, EPHX2, EPS8L2, ERF, EVA1B, EXD3, F13A1, F2R, F2RL1, F2RL2, FABP6, FAM161B, FAM168A, FAM20C, FAM3B, FAM89B, FARP1, FBLIM1, FBRS, FBXL13, FBXL16, FBXL17, FBXL18, FBXO16, FBXO28, FBXO34, FBXO38, FCHSD2, FEZ2, FGF11, FGF3, FGFRL1, FHAD1, FHIP2A, FLAD1, FLRT3, FLVCR2, FMN1, FMO1, FMO2, FMO4, FNBP1L, FNIP2, FOSB, FRAS1, FRMD4A, FSIP1, FSTL3, FUCA1, FUT9, FUZ, FXR2, FZD3, GABARAP, GABRA4, GALNT13, GALNTL6, GANAB, GBP5, GDF11, GFER, GFM2, GHR, GIMAP4, GIMAP6, GIMAP7, GIMAP8, GLIS3, GLMN, GLRA3, GNA14, GNAO1, GNB1, GNB3, GNG12, GNG3, GPC1, GPR119, GPR137, GPR156, GPR176, GPR62, GPRASP3, GPS2, GPX4, GRHL1, GRHL2, GRIA4, GRIN1, GRK2, GRM1, GRM7, GRM8, GSG1L, GSK3A, GSTCD, GULP1, GYS2, HABP4, HDAC4, HECW1, HES4, HMGCR, HNRNPUL2, HOXB13, HRAS, HSD17B12, HSD3B7, HSPA1L, HSPB8, HYDIN, IFITM3, IGFN1, IL13RA2, IL4I1, INCENP, INPP4B, INTS11, INTS5, IPO5, IQCE, IQCH, IQGAP2, IRF3, ISG15, ISY1, ITGA7, ITGAL, ITGB7, ITIH6, ITSN1, JMJD8, JUND, KAT8, KCNIP4, KCNK10, KCNK4, KCNK7, KCNMB2, KCNT2, KCTD11, KDM2A, KDM6B, KIAA1328, KIF16B, KIF22, KLHL1, KLHL17, KYNU, LAMA2, LARGE1, LCORL, LENEP, LFNG, LHFPL3, LILRA6, LIME1, LMAN1L, LMBRD2, LMNA, LPCAT3, LRP5, LRP6, LRPPRC, LRRC1, LRRC14, LRRC17, LRRC23, LRRC24, LRRC36, LRRC4, LRRC56, LRRC8E, LRRN4CL, LSAMP, LSM10, LSM2, LTBP3, MACROD2, MAEA, MAP2K7, MAP3K11, MAP3K12, MAP3K5, MARVELD3, MAZ, MCHR2, MCL1, MCRIP2, MDGA1, MED15, MED25, MEI4, MEPCE, METTL13, METTL24, MIB2, MICAL3, MIDN, MLH1, MLLT3, MMP1, MMP19, MMP23B, MNMIP1, MOGAT1, MOGAT2, MORC4, MORN1, MPDU1, MPI, MROH2B, MRPL20, MRPS28, MRPS9, MRTFA, MTA1, MTA2, MTMR8, MUC5AC, MUC5B, MUC6, MVP, MXRA8, MYL11, MYO18B, MYO3B, NACAD, NADK, NAIF1, NAPEPLD, NAT9, NCALD, NCAM2, NCAPG2, NCKAP5, NDOR1, NEB, NEK5, NEURL4, NFASC, NHERF1, NLGN2, NMUR1, NOC2L, NOL4, NOX3, NOXO1, NPAS3, NPDC1, NPFF, NPRL2, NR4A1, NRP1, NTMT1, NTSR1, NUF2, NUP62, NXPH1, OLFM3, OPHN1, ORC5, ORMDL2, OSBPL5, OTUD7A, OXR1, P2RY2, P2RY6, P3H3, PACS2, PAFAH1B3, PAGR1, PALD1, PALM, PANK1, PAPSS2, PARP3, PBXIP1, PC, PCBP2, PCBP4, PCDHB6, PCDHB8, PCSK7, PDZK1, PDZRN3, PEPD, PEX5L, PFDN6, PFKL, PHB2, PHF23, PHKG2, PHLPP2, PIDD1, PIGQ, PIK3C2B, PIM3, PIWIL4, PLCE1, PLEC, PLEKHM2, PLEKHN1, PLSCR3, PM20D1, PMEL, PMVK, PNKP, PNOC, PNPLA2, POC1B, POC5, POLD4, POLK, POLR2A, POLR2E, PPFIA2, PPM1N, PPP1CA, PPP1R35, PPP6C, PRAME, PRG4, PRKAA1, PRKAR1B, PRKCZ, PRKG1, PRMT1, PRPF18, PRR13, PRR14, PRRC2C, PRRT2, PRSS36, PRSS53, PRSS57, PRSS8, PSEN1, PTGER4, PTGES2, PTK2B, PTN, PTOV1, PTPN14, PTPN6, PTTG1, PUSL1, PYCR3, PYGO2, PYM1, QPRT, QTGAL, RAB26, RAB37, RAB5B, RAB5C, RAC3, RADIL, RALGDS, RARG, RASSF1, RASSF3, RASSF7, RASSF9, RBMS3, RBMX2, RDH5, RECQL4, RELT, RFX4, RGL2, RGS12, RHBDF1, RHBDL1, RHOT2, RIMS1, RIN2, RNASE3, RNF151, RNF208, RNF223, RNF40, RNLS, ROM1, RPL18, RPL29, RPL37, RPLP2, RPRD2, RPS18, RPS6KA2, RPS6KA6, RPS6KB2, RRAGC, RRP9, RTN2, RXRA, RYR2, SAMD11, SAMM50, SAPCD2, SARNP, SBF2, SBNO2, SCAF1, SCAMP2, SCAPER, SCEL, SCN5A, SCNN1D, SDF4, SDK2, SENP3, SEPHS2, SERPINB10, SERPINB11, SERPINB4, SETD1A, SEZ6L2, SFXN5, SHC1, SIGLEC5, SKI, SLC22A15, SLC25A1, SLC25A13, SLC25A14, SLC25A22, SLC25A25, SLC25A34, SLC26A4, SLC33A2, SLC34A3, SLC38A12, SLC47A2, SLC6A9, SLC7A11, SLIT3, SLU7, SMYD1, SNAPC2, SND1, SNRNP25, SNX7, SORCS2, SOX15, SP1, SPEM1, SPEN, SPG11, SPHK2, SPN, SPSB2, SPSB3, SRCAP, SRRM4, SSBP4, SSH3, SSNA1, SSU72, STAB2, STARD4, STAU2, STK11, STK40, STOML2, STRA8, STUB1, STX1B, STX2, STX4, STXBP5L, SUCLA2, SUOX, SV2C, SYNGR3, SYNJ2BP, SYNPR, SYT10, TACR3, TAF4B, TALDO1, TAPBP, TARBP2, TARS2, TAT, TBC1D10B, TBC1D10C, TBC1D13, TBC1D17, TBC1D22A, TBC1D24, TBC1D32, TBCD, TBL3, TBPL2, TESK2, TGFBR3L, THRAP3, THYN1, TIGD5, TMC4, TMEM102, TMEM115, TMEM117, TMEM178B, TMEM203, TMEM233, TMEM245, TMEM256, TMEM278, TMEM52, TMEM82, TMEM95, TMLHE, TMPRSS3, TMT1B, TNFRSF18, TNFRSF4, TNFSF12, TNFSF13, TNIK, TNK1, TNS1, TNXB, TPI1, TPRN, TRAF7, TRIM64, TSC22D4, TSEN2, TSKS, TSNARE1, TTC27, TTC33, TTC7B, TTC8, TTC9, TTC9C, TTYH3, TUBB4B, TUBGCP6, TUSC2, TUT1, UBA2, UBASH3B, UBC, UBE2E2, UBE2J2, UBTF, UBXN1, UGT1A10, UGT1A6, ULBP3, ULK3, UNC13B, UNC13C, UPK3A, USP36, USP5, UST, UTRN, VASP, VEPH1, VIPR2, VKORC1, VKORC1L1, VPREB1, VPS13C, VPS26B, VPS33B, VWA1, WBP1L, WDPCP, WDR1, WDR24, WDR27, WDR46, WDR82, WDR90, WFIKKN1, ZBTB17, ZBTB22, ZBTB3, ZBTB4, ZCWPW1, ZDHHC11, ZDHHC8, ZFPM1, ZG16, ZGPAT, ZMYND10, ZNF133, ZNF19, ZNF23, ZNF280A, ZNF280B, ZNF385B, ZNF395, ZNF48, ZNF526, ZNF628, ZNF629, ZNF630, ZNF646, ZNF668, ZNF688, ZNF689, ZNF706, ZNF740, ZNF764, ZNF768, ZNF771, ZNRD2, ZZZ3

Column: 12864_2019_5451_MOESM2_ESM.xlsx-Sheet1-Additional_file_2_The_primer_sequences_for_qPCR_and_the_confirmation_results
Caption: Quantitative PCR analysis was performed to validate the accuracy of the CNV assignments. 1**2**  The primer sequences for qPCR and the confirmation results. (XLSX 13 kb)
Genes (9): AK9, ASPHD1, BTF3, ELAPOR1, EYA1, HEBP1, LARGE1, MINPP1, P2RY10
